Paper: PMC11505002
Source: Rummagene, which extracts columns of genes from supplementary tables. Genes are given as human symbols even where the study used another organism, and not in the table's order.

Column: antioxidants-13-01211.nxml-Table_2-Primer
Genes (19): GAPDH GCLC GCLM GPX1 GPX2 HMOX1 HPRT1 MT2A NQO1 RPL13A SELENOH SLC30A1 SLC30A2 SLC39A1 SLC39A14 SLC39A8 SRXN1 TXNRD1 TXNRD2
